Paper: PMC3466308
Source: Rummagene, which extracts columns of genes from supplementary tables. Genes are given as human symbols even where the study used another organism, and not in the table's order.

Column: pone.0046779.s001.docx-0-IFNα2a; pone.0046779.s001.docx-0-IFNα2b; pone.0046779.s001.docx-0-PEGIFNα2a; pone.0046779.s001.docx-0-PEGIFNα2b
Caption: **Table S1**  Effect of IFNα2a, IFNα2b, 40KDa-PEGIFNα2a and 12KDa-PEGIFNα2b on gene induction; n = 3. (DOCX)  Click here for additional data file
Genes (83): ABCF1, AIMP1, BCL6, C3, C4A, C5, CARD18, CCL1, CCL11, CCL13, CCL15, CCL16, CCL17, CCL18, CCL19, CCL2, CCL20, CCL21, CCL23, CCL24, CCL25, CCL26, CCL3, CCL4, CCL5, CCL7, CCL8, CCR1, CCR2, CCR3, CCR4, CCR5, CCR6, CCR7, CCR8, CCR9, CD40LG, CEBPB, CRP, CX3CR1, CXCL1, CXCL10, CXCL11, CXCL12, CXCL13, CXCL14, CXCL2, CXCL3, CXCL5, CXCL6, CXCL8, CXCL9, CXCR2, IFNA2, IL10, IL10RA, IL10RB, IL13, IL13RA1, IL17C, IL1A, IL1B, IL1R1, IL1RN, IL22, IL36A, IL36B, IL36G, IL36RN, IL37, IL38, IL5, IL5RA, IL9, IL9R, LTA, LTB, LTB4R, MIF, SPP1, TNF, TOLLIP, XCR1
